Paper: PMC8611954
Gene lists read by software from the paper's tables and supplementary files (Rummagene). Names were converted to human gene symbols, whatever the organism studied; row order is not kept.

Column: 12920_2021_Article_1121.nxml--Gene
Caption: The KIT gene had the highest overall prevalence of mutations, with mutations present in **1**  Prevalence of gene mutationsKITKRASNRASPIK3CDPIK3CA
Genes (5): KIT KRAS NRAS PIK3CA PIK3CD
